Paper: PMC5356817
Gene lists read by software from the paper's tables and supplementary files (Rummagene). Names were converted to human gene symbols, whatever the organism studied; row order is not kept.

Column: oncotarget-08-2477-s002.xls-mRNAs-Symbol
Caption: and 1415 down-regulated mRNAs were screened out in 27 IAs compared with STAs, respectively (**Table S1**)
Genes (1219): AACS AAK1 ABAT ABCA1 ABCC1 ABCC10 ABCG1 ABHD15 ABI3 ABRACL ABTB3 ACLY ACOT13 ACP2 ACP3 ACSF2 ACSM3 ACTMAP ADA2 ADAM12 ADAM22 ADAM8 ADAMTS2 ADAMTS7 ADAP2 ADCY7 ADORA3 ADPGK AHCY AHCYL2 AIF1 AKR1A1 AKR1B1 ALCAM ALDH18A1 ALDH3B1 ALDH7A1 ALG1 ALOX5AP AMPD2 ANKH ANXA2 AP1B1 AP1G2 AP1S1 AP2S1 AP3B1 APBB1IP APEX1 APH1A APLP2 APMAP APOBEC3G APOE APOL1 APOO ARAP1 AREL1 ARHGAP18 ARHGAP22 ARHGAP25 ARHGAP30 ARHGAP45 ARHGDIB ARID3A ARL4C ARMC7 ARMC9 ARPC1B ARPC2 ARRB1 ARRB2 ARSB ARSG ASAP1 ASCL2 ATOSB ATP10D ATP13A1 ATP6AP1 ATP6V0B ATP6V0C ATP6V0D1 ATP6V0E1 ATP6V1A ATP6V1F ATP8A2 B2M B3GNT9 B4GALT7 BACE1 BASP1 BAX BCAP31 BCAT1 BCKDK BEND6 BIN2 BLOC1S2 BMAL2 BMF BMP1 BMP2K BRI3BP BST2 BTBD19 BTK BTN2A2 BTN3A1 BUB1B C16orf89 C1QA C1QB C1QC C1QTNF6 C1orf162 C1orf54 C2 C22orf15 C2CD2L C3AR1 C5AR1 C5AR2 C5orf15 C5orf63 C6orf62 CABLES1 CACNA2D3 CACNB3 CAD CALR CALU CAMK1D CANT1 CAPG CAPN1 CAPZA1 CAPZB CARD16 CARD6 CASP1 CASP3 CATSPERE CBFB CCDC167 CCDC88A CCDC88B CCL5 CCN4 CCR1 CD14 CD163 CD163L1 CD2 CD209 CD276 CD28 CD300A CD300C CD33 CD37 CD3G CD4 CD48 CD52 CD53 CD55 CD74 CD83 CD84 CD86 CD8A CD8B CDC42SE2 CDH11 CDH2 CDK10 CDK2AP1 CDK4 CDK5 CDKN2A CDKN2B CDYL2 CENPF CENPN CENPO CERCAM CERK CERS6 CFB CFI CFL1 CHEK2 CHFR CHKB CHN2 CHPF2 CHST10 CHST11 CHST13 CHST15 CHST2 CIAO2A CIAPIN1 CIITA CIMAP1B CKAP4 CKLF CLCN3 CLDN11 CLDN7 CLEC11A CLEC7A CLIC1 CLPTM1L CLTA CMC2 CMKLR1 CMPK2 CMTM3 CMTM6 CMTM7 CNEP1R1 CNPY3 COL1A1 COL1A2 COL3A1 COL5A1 COL5A2 COLGALT1 COMMD9 COMT COPZ1 CORIN CORO1A COTL1 COXFA4L2 CP CPPED1 CPT1C CPVL CPXM1 CRACR2A CREB3L1 CREG1 CSF1R CSF2RA CSK CSNK1G2 CSTB CTHRC1 CTSA CTSB CTSC CTSD CTSL CTSS CTSZ CUL7 CUTA CUX2 CXCL1 CXCL16 CXCR3 CXCR4 CYB561 CYB561A3 CYBA CYBB CYBC1 CYP2S1 CYRIB CYTH4 DAB2 DAGLB DALRD3 DAP DAPK1 DCBLD1 DDOST DDX39A DDX41 DEAF1 DEF8 DENND1C DENND2D DENND6B DESI1 DGKA DGKZ DHRSX DIO2 DLGAP5 DNAAF11 DNAH1 DNAJB11 DNAJC1 DNAJC4 DNAJC5 DNAJC5B DOCK2 DOCK4 DOCK8 DOK1 DOK2 DOK3 DOLK DPAGT1 DPCD DPM2 DPP7 DPY19L1 DRAM1 DRAXIN DRC9 DSC2 DSE DSP DTX3L DUS2 DUSP4 ECM1 EDEM1 EDEM2 EDN3 EFCAB11 EFHD2 EFNA4 EIF2AK1 EIF4E2 EIF4EBP1 EIF4G3 EIPR1 ELAPOR1 ELK1 ELOVL6 ELP6 EMB EMC10 EMILIN2 EML4 ENC1 ENG ENO1 ENPP1 ENPP2 ENTPD6 ENTPD7 ENTR1 EPSTI1 ERCC1 ERCC2 ERN1 ERP27 ETV5 EVI2A EVI2B EVL EXO1 EYA2 FABP5 FAM110A FAM20A FAP FBXL6 FBXO6 FCER1G FCGR1A FCGR2A FCGR2B FCGR2C FCGRT FCHO1 FERMT3 FGD2 FHOD1 FIBP FICD FKBP10 FKBP11 FKBP14 FKBP15 FKBP1B FLCN FMNL1 FN1 FNDC1 FOLR2 FOXF2 FOXM1 FOXRED2 FPR1 FPR3 FSCN1 FTH1 FTL FUCA1 FUCA2 FXYD5 FYB1 G6PC3 GAA GAL3ST4 GALNS GALNT1 GALNT10 GALNT2 GALNT5 GANAB GAPT GBGT1 GCHFR GDF11 GDF15 GFI1 GFUS GGCT GJA1 GK GLA GLCE GLIPR1 GLIPR2 GLIS3 GLMP GLRX GM2A GNA15 GNG4 GNG5 GNPDA1 GNPTG GNS GOLM1 GPAA1 GPR137B GPR34 GPR65 GPR84 GPRIN3 GPX1 GPX7 GPX8 GRAMD1A GRIP1 GSDME GSR GSS GSTO1 GUSB GZMK HCK HCLS1 HCST HDLBP HELLS HERPUD1 HEXA HEXB HFE HGF HHIPL1 HIF1A HK1 HK3 HLA-A HLA-B HLA-C HLA-DMA HLA-DMB HLA-DOA HLA-DPA1 HLA-DPB1 HLA-DQB1 HLA-DRA HLA-F HLA-G HM13 HMGB3 HMGXB3 HMOX2 HOMER3 HPCAL1 HSD17B14 HSD17B4 HTRA1 HVCN1 IARS1 IDH1 IFI27 IFI27L1 IFI27L2 IFI35 IFI44 IFI6 IFNAR2 IFNGR2 IGF2BP3 IGFBP2 IGFLR1 IGSF6 IKBIP IKBKE IKZF1 IL10RA IL10RB IL12RB1 IL18 IL18BP IL1RN IL21R IL2RA IL2RB IL2RG IL32 IL4I1 INPP5D IQCE IRAK1 IRF7 IRF9 ISG15 ITGA4 ITGAL ITGAM ITGAX ITGB2 ITGB7 ITIH2 ITM2C ITPR2 JAK3 JAKMIP2 JKAMP JPT1 JTB KCNAB2 KCNK6 KCNQ3 KCTD13 KCTD5 KDELR1 KDELR2 KDELR3 KIAA0513 KIAA0930 KIAA1549L KIF18B KIF20A KIF21B KIF4A KIFC2 KLHL6 KMO KPNA2 KRT14 KRT18 KRTCAP2 KYNU LAGE3 LAIR1 LAMB1 LAMP1 LAP3 LAPTM5 LAT2 LCP1 LCP2 LDLRAP1 LGALS3BP LGALS9 LGMN LHFPL2 LILRA2 LILRB1 LILRB2 LILRB3 LILRB4 LIMK1 LIMK2 LIPA LIPH LMAN2 LMF2 LMNB2 LOC728392 LOX LOXL1 LOXL2 LOXL3 LPAR2 LPAR5 LPCAT1 LRFN4 LRGUK LRP1 LRPAP1 LRRC59 LRRC73 LRRC8D LRRK1 LST1 LTBP2 LXN LY86 LY96 LYN M6PR MACROH2A1 MAD1L1 MAF MAFB MAGED1 MAN1B1 MAN1C1 MAN2B1 MANBA MANF MAP3K7 MAP4K1 MAPK10 MAPK13 MARCKS MARCKSL1 MARCO MBOAT7 MCM2 MCOLN1 MCTP2 MDM2 ME1 MED25 MED8 MEI1 MEN1 MEST METTL21A MFAP2 MFSD1 MFSD12 MGAT1 MGAT4B MGAT5 MIEF1 MIF MILR1 MINPP1 MKI67 MKNK1 MLLT11 MMP1 MMP11 MMP19 MOB3A MOXD1 MPDU1 MPEG1 MPP1 MPV17 MPZL1 MR1 MRC2 MROH1 MRPL17 MRPS12 MS4A14 MS4A4A MS4A6A MS4A7 MSI2 MSR1 MST1 MTCL1 MTX1 MVP MX2 MYD88 MYO19 MYO1B MYO1F MYO1G MYO5A NABP1 NACC1 NAGA NAGK NAGS NALF1 NANS NAT1 NAT14 NAV1 NCF4 NDE1 NDOR1 NECAP2 NEFH NEK2 NEK6 NFAM1 NFKBIE NIBAN2 NICOL1 NID2 NINJ1 NINL NIPAL3 NLN NLRP3 NME1 NME5 NMI NMRAL1 NOL4L NOL6 NOP10 NPC2 NPHP4 NPL NRAS NREP NRP2 NRROS NUDT22 NUP93 OAS1 OAS2 OAS3 OAZ1 OGFOD2 OPN3 ORAI2 ORMDL1 ORMDL2 OSBPL3 OSM OSTC OTULINL P2RX4 P2RY13 P2RY6 P3H1 P4HA1 P4HA2 P4HA3 P4HB PABPC1L PAFAH1B3 PAG1 PANX2 PAOX PAPPA PAPSS1 PAPSS2 PAQR7 PARP12 PARP14 PARP3 PARP4 PARP8 PARP9 PARVG PC PCED1A PCK2 PCNA PCYOX1L PDE4A PDIA3 PDIA4 PDPN PDXK PGAP6 PGD PGK1 PGLS PGM2L1 PGM3 PGP PHF23 PHLDA2 PI4K2A PIDD1 PIEZO2 PIK3CD PIK3CG PIK3R5 PIK3R6 PILRA PKM PLA2G15 PLAC8 PLAUR PLB1 PLBD1 PLBD2 PLD3 PLEK PLEKHB2 PLEKHG4B PLEKHM2 PLGRKT PLIN2 PLIN3 PLK1 PLOD1 PLTP PLXDC1 PLXDC2 PLXNA1 PLXNC1 PNKD PNPLA6 PNPO POFUT2 POFUT4 POLD4 POSTN PPARD PPFIBP2 PPIB PPIL2 PPP4C PPT1 PRAG1 PRDM15 PRDX1 PRDX4 PRDX5 PRELID1 PREX1 PRR11 PRR13 PRR5 PSAP PSD4 PSEN1 PSENEN PSMB10 PSMB2 PSMB3 PTDSS1 PTGER2 PTGS1 PTK7 PTN PTPMT1 PTPN18 PTPN22 PTPN6 PTPRC PTPRE PTPRJ PTPRN2 PTRHD1 PTTG1IP PYCARD QPRT QSOX1 QTGAL RAB13 RAB27B RAB29 RAB31 RAC2 RAP1GDS1 RARRES1 RASAL3 RASGRF2 RASSF4 RASSF5 RBM47 RBP1 RCAN3 RCC2 RCE1 RCN3 RDH10 RDH11 REEP4 RELT RENBP RER1 RFLNB RGS10 RGS14 RGS4 RHBDD2 RHBDD3 RHBDL2 RHOF RHOG RHOJ RIN3 RMDN3 RNASE2 RNASE6 RNASET2 RNF130 RNF135 RNF145 RNF213 RNFT2 RPL22L1 RPL26L1 RPN1 RPN2 RPS6KA1 RRBP1 RUBCNL RUVBL1 S100A11 S100A16 SAMD9 SAMD9L SAT1 SCAMP2 SCFD2 SCGB3A2 SCO2 SCPEP1 SDC1 SDC3 SDF2L1 SDF4 SDSL SEC13 SEC14L1 SEC14L2 SEC23B SEC61A1 SEC61B SEL1L3 SELPLG SEMA4D SEMA5A SERINC5 SERPINA1 SERPIND1 SERPINE1 SERPINE2 SERPINH1 SEZ6L2 SFMBT2 SGK1 SGPL1 SGSH SH2B3 SH2D2A SH3BGRL3 SH3BP1 SH3BP2 SH3KBP1 SH3PXD2B SH3TC1 SHC1 SHFL SHISA5 SIAE SIDT2 SIGIRR SIGLEC1 SIGLEC7 SIPA1 SIRAL1 SIRPA SIRPB2 SKAP2 SLA SLAMF6 SLAMF7 SLAMF8 SLC11A1 SLC11A2 SLC12A7 SLC12A8 SLC12A9 SLC13A4 SLC15A2 SLC15A3 SLC17A5 SLC17A9 SLC18B1 SLC19A1 SLC1A3 SLC20A1 SLC22A15 SLC22A23 SLC25A14 SLC25A15 SLC25A19 SLC29A3 SLC2A10 SLC2A5 SLC2A9 SLC31A1 SLC35A2 SLC35B1 SLC35E3 SLC37A2 SLC37A4 SLC38A12 SLC39A10 SLC39A11 SLC39A3 SLC39A4 SLC39A7 SLC3A2 SLC46A3 SLC49A3 SLC4A8 SLC50A1 SLC52A2 SLC6A13 SLC6A3 SLC6A6 SLC9A1 SLCO2B1 SLX4IP SMCO4 SMCR8 SMG9 SMPD1 SND1 SNX10 SNX5 SNX6 SOAT1 SORD SP110 SP140 SP140L SPATS2 SPDL1 SPG21 SPHK2 SPINT2 SPNS1 SPOCK2 SPP1 SPRING1 SRA1 SRD5A1 SRGN SRM SRPRB SSBP4 SSH1 SSR1 SSR2 SSR4 ST14 ST3GAL1 ST6GAL1 STAB1 STAT1 STAT2 STAT4 STEAP3 STIL STK36 STK4 STMN1 STRA6 STRADA STYXL1 SUFU SULF2 SUMO3 SURF4 SUSD3 SUSD6 SYK SYN1 SYNGR1 SYNJ2 TACC3 TAGAP TALDO1 TARBP2 TBC1D14 TBC1D16 TBC1D22A TBXAS1 TCIRG1 TCN2 TCTN1 TECPR1 TEX264 TFDP1 TFPT TGFB1 TGFBR1 THBS2 THEMIS2 TIMP1 TKT TLCD3A TLR1 TLR4 TLR5 TLR6 TLR8 TM2D2 TM6SF1 TM9SF1 TMC8 TMCO1 TMED1 TMED10 TMED3 TMED9 TMEM106A TMEM107 TMEM132A TMEM147 TMEM216 TMEM258 TMEM45A TMEM50A TMEM59 TMEM9B TMSB10 TMT1B TNFAIP6 TNFRSF10B TNFRSF1B TNFRSF21 TNFSF13 TNFSF13B TNFSF8 TNN TNS3 TOR2A TP53I3 TPM3 TPP1 TPST2 TPX2 TRABD TRAF3 TRAF3IP3 TRAM1 TRANK1 TRAPPC14 TRAPPC5 TREM1 TRIB2 TRIM14 TRIM27 TRIM62 TRIO TRIP13 TRO TSPAN17 TSPAN33 TSPAN5 TTC39C TTL TTYH3 TUSC3 TXNDC12 TYROBP UAP1L1 UBALD2 UBE2L6 UBE2Z UCP2 ULBP2 UNC119 UNC5B UNC93B1 USP22 UTP18 VAMP8 VAV1 VCAN VDR VKORC1 VOPP1 VPS16 VPS25 VPS26B VPS53 VSIG4 WAS WDFY4 WDR55 WDR81 WHR1 WIPI1 WIPI2 WNT2B XAF1 XPNPEP1 XPO5 XPOT XXYLT1 YARS1 YIF1A YIF1B YIPF1 YIPF2 YIPF3 ZBED1 ZC3H12D ZDHHC12 ZDHHC20 ZFP69B ZFP92 ZMAT3 ZMYND15 ZNF296 ZNF334 ZNF513 ZNF671 ZNF710 ZWILCH ZWINT

Column: oncotarget-08-2477-s002.xls-mRNAs-Symbol_1
Caption: and 1415 down-regulated mRNAs were screened out in 27 IAs compared with STAs, respectively (**Table S1**)
Genes (990): ABCA5 ABCA6 ABCA8 ABCC9 ABRA ACACB ACADL ACADSB ACAT1 ACKR1 ACTA1 ACTG2 ACVR1C ACVR2A ADAM33 ADAMTS8 ADARB1 ADCY4 ADCY5 ADCY9 ADHFE1 ADIPOQ ADIRF ADRA1A ADRA1D ADRA2C AFAP1L2 AFF3 AGTR1 AHCTF1 AHI1 AHNAK AIF1L AK4 AK5 AK9 AKAP1 AKAP12 AKAP19 AKAP6 AKT2 ALDH1A1 ALDH1B1 ALDH3A2 ALG9 ALKAL2 ALMS1 ALPK3 ALS2CL AMIGO2 ANAPC16 ANG ANGPTL1 ANGPTL7 ANK2 ANKAR ANKDD1A ANKRD23 ANKRD29 ANKRD34C ANKRD40 ANKRD46 ANXA11 AOC3 AOPEP APBB2 APOOL AQP3 AR ARGLU1 ARHGAP10 ARHGAP17 ARHGAP5 ARHGAP6 ARHGEF10L ARHGEF25 ARHGEF26 ARHGEF28 ARHGEF7 ARHGEF9 ARID1B ARID5B ARIH1 ARL6IP4 ARMCX1 ARMCX4 ARMH3 ARPP19 ART3 ASB2 ASH1L ASPA ASXL3 ATG5 ATOH8 ATP1A2 ATP2B4 ATXN1L ATXN3 AVPR1A B3GALNT2 BARD1 BCAM BCHE BCL7A BEND7 BHLHE22 BMERB1 BMPR1A BPNT2 BPTF BTC BTNL9 C11orf58 C11orf96 C12orf75 C1QTNF2 C1QTNF7 C1orf115 C1orf21 C22orf39 C3orf70 CAB39L CACNA1H CACNB1 CADM2 CAMK2G CAMTA1 CAND2 CAP2 CAPN6 CARNS1 CASKIN2 CAST CASZ1 CAV1 CAV2 CAV3 CAVIN1 CAVIN3 CBX7 CC2D2A CCDC178 CCDC3 CCDC50 CCDC69 CCDC85A CCL19 CCL21 CCM2L CCN5 CCNG2 CCNI CCSER2 CD300LG CD34 CD36 CDC73 CDH19 CDIN1 CDK14 CDON CDS2 CEP68 CFAP69 CFD CFL2 CHL1 CHMP4B CHRDL1 CIPC CKB CKMT2 CLEC14A CLIC5 CLIP4 CLMN CLYBL CNBP CNKSR2 CNN1 CNRIP1 CNTN1 CNTN4 COBL COBLL1 COL14A1 COL28A1 COL4A5 COL4A6 CORO1C CORO6 COX20 COXFA4 CPED1 CPSF6 CRIP2 CRISPLD2 CRTAP CRTC3 CRY2 CRYAB CRYZ CRYZL1 CSDC2 CSDE1 CSGALNACT1 CSRP1 CSRP2 CTNNA1 CTNNA3 CTTNBP2 CUL3 CXCL14 CYP4B1 CYP4F12 CYS1 CZIB DAAM1 DAAM2 DAB1 DACT3 DAG1 DCAF1 DCUN1D3 DCUN1D4 DDIT4L DDR2 DDX42 DES DGKE DGKG DGKH DIAPH2 DICER1 DIDO1 DLC1 DLG1 DMPK DNAJB5 DNAJB6 DNAJC18 DNAJC19 DNMT3A DOCK3 DOK6 DPF3 DPT DPY19L2 DST DSTN DUSP3 DYNLL2 DYRK1A EBAG9 EBF1 EBF2 EBF3 ECHDC2 ECPAS ECRG4 EGFR EGLN1 EHBP1 EHBP1L1 EIF4B EIF4E3 EIF4EBP2 EIF5B EMCN EMILIN3 EMP2 EMX2 EN1 ENAH ENOX2 ENPP4 ENSA ENTPD3 EPAS1 EPB41L5 EPHX2 EPM2A ERBB3 ESAM ESR1 EVA1C EXD3 EZH1 F10 F8 FABP3 FABP4 FAM110D FAM13A FAM13C FAM162B FAM184A FAM204A FAM20B FAM228B FAM241A FAM76A FAXC FBLN7 FBXL22 FBXL7 FBXO16 FBXO30 FBXO31 FBXO32 FBXW2 FBXW4 FEM1C FERMT2 FGF13 FHL1 FHL5 FHOD3 FIGN FILIP1 FILIP1L FLNA FLNB FLNC FOXJ2 FOXN3 FOXS1 FRA10AC1 FREM1 FRK FRMD3 FRY FRYL FXR1 FXYD1 FYCO1 FZD3 GAB1 GAD1 GALNT17 GARNL3 GDF10 GFOD1 GFRA1 GFRA3 GHITM GIPC2 GJA4 GKAP1 GLDN GNAI1 GPAM GPC3 GPD1L GPER1 GPR155 GPR20 GPR63 GREB1L GRIK3 GRK5 GUCY1B1 GYG1 H2AJ H2BC21 HADH HEBP2 HEY2 HIF3A HIPK3 HIRIP3 HNRNPA0 HNRNPA3 HNRNPD HNRNPH3 HNRNPLL HOGA1 HOXD8 HOXD9 HPSE2 HR HRC HSDL2 HSPA12A HSPB6 HSPB7 HSPB8 HYI IFT54 IFT81 IGFBPL1 IGSF1 IGSF10 IGSF9B IL17B ILKAP IMMP2L ING3 INPP5A INSR INTU IPO5 IPO7 IRS1 IRX2 IRX5 ITGA6 ITGA7 ITGB3 ITIH3 ITIH4 ITLN1 ITPK1 ITPR1 JPH2 KANK1 KANK2 KANK3 KANK4 KAT5 KAT6A KAT6B KAT7 KBTBD12 KCMF1 KCNA2 KCNA5 KCNAB1 KCNJ8 KCNMA1 KCTD10 KCTD15 KDM3A KHDRBS3 KIAA0232 KIAA1328 KIAA1671 KIF1B KIF1C KIZ KLF11 KLF7 KLF8 KLHL23 KLHL29 KLHL42 KMT2A KMT2C KMT2E KPNA4 KRAS KRT222 L1CAM L3MBTL4 LAMA3 LARGE1 LARP1B LBR LCLAT1 LCN10 LDB3 LDOC1 LGALSL LGI1 LGR6 LIFR LIMS2 LIPE LMO3 LMOD1 LNPEP LONRF1 LONRF2 LPAR1 LPP LRCH2 LRPPRC LRRC1 LRRCC1 LRRFIP1 LRRFIP2 LYNX1 LYRM1 LYST MACROD2 MAGI1 MAGI2 MAGI3 MAL MAML3 MAOA MAOB MAP2K6 MAP3K20 MAP3K4 MAP4 MAP7D3 MARF1 MARK1 MATN2 MBNL1 MBNL2 MCAM MDM4 MECP2 MED28 MEF2D MEIS1 MEIS2 MEOX2 METAP1D MFAP4 MFHAS1 MGST3 MICAL3 MICU3 MID2 MIPOL1 MKNK2 MLIP MLPH MLYCD MMGT1 MMRN2 MMUT MOB2 MOB4 MOCS1 MPP7 MPRIP MPZ MRGPRF MRPS6 MRTFB MSRB1 MSRB2 MSRB3 MTERF2 MTHFD2L MTURN MTUS1 MXI1 MXRA7 MYCT1 MYEF2 MYH10 MYH11 MYL9 MYLK MYO3A MYO5C MYO9A MYOCD MYOM1 MYOT MYOZ1 MYRIP N4BP2L1 NAALAD2 NAP1L2 NBEA NBEAL1 NCOA6 NDN NDRG2 NEGR1 NEURL1B NEXN NFASC NFATC4 NFIA NFIB NFIX NFYA NFYB NIBAN1 NIPSNAP3B NLGN4X NMNAT3 NNT NOTCH3 NPHP3 NPR1 NPY1R NPY5R NR3C2 NRN1 NRXN1 NSD3 NT5DC3 NTF3 NTN4 NTNG1 NTRK3 NUDT7 NUFIP1 NXPE3 OBSL1 OCA2 OLFM1 OPA1 OR51E1 OR51E2 OSBPL1A OSBPL6 OSR2 OTOGL OTUD7B P2RX1 P2RY14 P3H2 PABIR1 PABIR3 PACSIN2 PACSIN3 PAIP1 PAIP2B PAK3 PALLD PALMD PARP16 PAWR PBX1 PBXIP1 PCBP2 PCDH19 PCDH7 PCK1 PCMTD1 PCP4 PDE1C PDE2A PDE4D PDE5A PDE9A PDGFD PDGFRL PDHA1 PDK3 PDK4 PDS5B PDZRN4 PER3 PGAM2 PGM5 PHC1 PHGDH PHLDB2 PHOSPHO2 PHYH PI16 PIK3C2B PIP5K1B PKD1L2 PKIG PKN3 PLA2G2A PLCB4 PLCE1 PLEKHA7 PLEKHG3 PLEKHH2 PLIN1 PLN PLVAP PLXNB1 PM20D2 PNRC2 PODN POPDC1 POU6F1 PPARA PPFIA2 PPIG PPL PPM1L PPP1R12A PPP1R12B PPP1R12C PPP1R14A PPP1R1A PPP1R3B PPP1R9A PPP2R3A PPP2R5A PRDM16 PREX2 PRIMA1 PRKAG2 PRKG1 PRRT2 PRRX1 PRUNE2 PSIP1 PSMF1 PTBP2 PTCH1 PTCHD1 PTGER3 PTK2 PTP4A3 PTPN11 PTPN21 PTPRK PVR PYGM RAB11A RAB11FIP2 RAB30 RAB3D RAB5B RAB9B RABGAP1 RABGAP1L RABL3 RAF1 RAI2 RALBP1 RALGAPA1 RALGAPA2 RAP1A RAPGEF2 RAPGEF3 RAPGEF5 RASGRP2 RASIP1 RASL11A RASL12 RASSF3 RASSF9 RBM17 RBM24 RBM27 RBP7 RBPMS RBPMS2 RC3H1 RCAN2 RCL1 REEP1 REEP5 RELN REM1 RERE RERG RERGL REST RGS6 RHOQ RIC8B RICTOR RIMKLB RMND5A RNF103 RNF150 RNF20 RNF216 RNF38 ROCK1 ROCK2 ROR1 RORB RPL15 RPL22 RPRD1A RPRD2 RPS6KA6 RRAD RSBN1 RUNX1T1 RYR2 RYR3 SAMD12 SAMD4A SAP18 SATB1 SBSPON SCAF11 SCAPER SCN7A SDHC SDK1 SEL1L2 SELENBP1 SELENOM SELENOW SEMA6A SEMA6D SERPINI1 SETD1B SETMAR SFRP1 SGCB SGCD SGCE SGSM1 SH3BGR SH3BGRL SH3RF2 SHE SHOX2 SHROOM3 SLAIN2 SLC22A3 SLC25A12 SLC25A23 SLC25A4 SLC27A3 SLC38A1 SLC6A16 SLCO5A1 SLITRK6 SLMAP SMAD4 SMARCC2 SMARCE1 SMIM10 SMIM8 SMTN SMURF1 SNCAIP SNCG SNTA1 SNTB1 SNTG2 SOBP SOD3 SON SORBS1 SORBS2 SORCS1 SOST SOX17 SOX5 SOX6 SOX7 SPARCL1 SPOP SPOPL SPRY2 SPTBN1 SRF SRL SRPX SSBP2 SSBP3 ST13 STAC STAG1 STARD9 STAT5B STEAP4 STOX2 STUM SUN1 SVEP1 SVIL SVIP SYBU SYNCRIP SYNE1 SYNE2 SYNM SYNPO2 SYPL2 SYTL2 TACC2 TACR1 TAF5L TAF9B TAGLN TAPT1 TARDBP TASP1 TBC1D1 TBL1X TBX2 TC2N TCP11L2 TDRP TEAD2 TENM1 TENT5B TFPI TGFBR3 THRB THRSP TIMM44 TIMP4 TINAGL1 TLCD4 TLK2 TMEM131L TMEM18 TMEM245 TMEM38B TMEM47 TMOD1 TMOD2 TMTC1 TNC TNNT3 TNS1 TNS2 TOR1AIP1 TOX4 TP53INP2 TPCN2 TPD52L1 TPM1 TPM2 TPO TRABD2B TRARG1 TRDMT1 TRIM36 TRIM7 TRIP12 TSHZ2 TSPAN7 TSPAN8 TTC1 TTLL11 TTLL7 TXLNG UBA2 UBE2H UGGT2 UGP2 UNC13C UQCRB USP12 USP13 USP14 USP2 USP27X USP47 USP7 USP9X UTRN VAPA VAPB VEZF1 VGLL3 VIPR1 VIPR2 VIRMA VIT VLDLR VMA22 VPS13D WAC WBP4 WFS1 WIPF3 WNT11 WSB1 WTIP WWOX XKR4 YAP1 YBX3 YY1 ZBTB10 ZBTB38 ZBTB7C ZC2HC1A ZC3H13 ZCCHC18 ZDHHC11 ZEB2 ZFAND1 ZFHX3 ZFP2 ZFYVE21 ZHX2 ZNF148 ZNF250 ZNF34 ZNF343 ZNF385D ZNF395 ZNF471 ZNF510 ZNF638 ZNF677 ZNF782 ZRANB1 ZSCAN31

Column: oncotarget-08-2477-s003.xls-A_VSMC-Unnamed_5
Caption: in immune response, inflammatory response, muscle contraction pathway and vascular smooth muscle contraction pathway (**Table S2**)
Genes (18): ACTG2 ADCY5 ADRA1A AGTR1 AVPR1A ITPR1 KCNMA1 MYL9 MYLK NPR1 PLCB4 PPP1R12A PPP1R12B PPP1R12C PPP1R14A PRKG1 ROCK1 ROCK2

Column: oncotarget-08-2477-s003.xls-B_Immune_response-Unnamed_5
Caption: in immune response, inflammatory response, muscle contraction pathway and vascular smooth muscle contraction pathway (**Table S2**)
Genes (46): ARHGDIB C1QC C5AR1 CCR1 CD276 CD4 CD86 CD8A CD8B CIITA CTSC ENPP1 ENPP2 FCGR1A FCGR2B FCGR2C FCGRT FYB1 GPR65 HLA-A HLA-B HLA-C HLA-DPA1 HLA-DQB1 HLA-DRA IGSF6 IKBKE IL10RB IL18 IL1RN IL2RG LCP2 LILRB2 LST1 NCF4 PRELID1 RELT TLR1 TLR4 TLR6 TNFRSF10B TNFRSF1B TNFRSF21 TNFSF13B TNFSF8 WAS

Column: oncotarget-08-2477-s003.xls-C_Inflammatory_response-Unnamed_5
Caption: in immune response, inflammatory response, muscle contraction pathway and vascular smooth muscle contraction pathway (**Table S2**)
Genes (37): AIF1 C3AR1 C5AR1 CAMK1D CCR1 CD14 CLEC7A CSF1R CXCR4 CYBA CYBB HCK IL10RB IL18 ITGAL ITGB2 LGALS9 LIPA LY86 LY96 MIF MYD88 NFAM1 PIK3CG PLGRKT PRDX5 PYCARD RELT SIGLEC1 SPP1 TGFB1 THEMIS2 TLR1 TLR6 TNFRSF10B TNFRSF1B TNFRSF21

Column: oncotarget-08-2477-s003.xls-D_Muscle_contraction-Unnamed_5
Caption: in immune response, inflammatory response, muscle contraction pathway and vascular smooth muscle contraction pathway (**Table S2**)
Genes (21): ACTG2 CACNA1H CAV3 CKMT2 CRYAB DES FXYD1 HRC LMOD1 MYH11 MYL9 MYLK MYOM1 MYOT SCN7A SLMAP SORBS1 TMOD1 TPM1 TPM2 UTRN
